Gene lists read by software from the paper's tables and supplementary files (Rummagene). Names were converted to human gene symbols, whatever the organism studied; row order is not kept.

Genes (11): ENO2 MYCN TPH1 AURKA E2F1 REST KLK3 NCAM1 SYP PGR FOXM1
Column: jci-136-200391-s010.pdf-0-Gene

Genes (6): REST ENO2 KLK3 SYP NCAM1 TPH1
Column: jci-136-200391-s012.xlsx-Fig_S1J-Unnamed_0

Genes (5): ENO2 TPH1 KLK3 NCAM1 SYP
Column: jci-136-200391-s012.xlsx-Fig_S1K-Unnamed_0

Paper: PMC13767635
